Paper: PMC8215786
Gene lists read by software from the paper's tables and supplementary files (Rummagene). Names were converted to human gene symbols, whatever the organism studied; row order is not kept.

Column: 12967_2021_Article_2925.nxml--CRS
Caption: flow cytometry. Among 17 patients monitored over a period covering early extension (D0 to D**2**)  Characteristics and outcomes of patients2D2D12D5D10D3D8D4
Genes (5): DIO2, DIO3, MAB21L3, UBA7, USE1
